Gene lists read by software from the paper's tables and supplementary files (Rummagene). Names were converted to human gene symbols, whatever the organism studied; row order is not kept.

Genes (18): HNF4A HNF4G LMX1A PLAGL2 PAX6 GATA6 ISX MAFG HNF1B PDX1 MNX1 PAX4 EBF1 RFX1 LHX1 LMX1B GLIS3 NKX6-1
Column: 41556_2023_Article_1150.pdf-2-RNA

Genes (19): MEF2D FOXA1 FOSL2 JUNB EGR1 MEF2C VEZF1 JUN FOXP1 CREM FOS IRF2 FOXN3 REL SOX13 ATF3 MEF2A BACH2 FOXA2
Column: 41556_2023_Article_1150.pdf-2-Unnamed_2

Genes (6): SST PDX1 INS DLK1 IRX2 GCG
Column: 41556_2023_Article_1150.pdf-4-Unnamed_1

Genes (5): NKX6-1 MAFG EN2 HAND2 MAFA
Column: 41556_2023_Article_1150.pdf-5-ATF2

Genes (7): HES1 NOTO ISX NEUROD2 JUND BATF JUNB
Column: 41556_2023_Article_1150.pdf-7-FOS

Genes (7): NR4A1 GATA4 HNF4G JDP2 HOXA1 PAX4 GATA2
Column: 41556_2023_Article_1150.pdf-7-GBX1

Genes (5): INS IRX2 SST LOXL4 HHEX
Column: 41556_2023_Article_1150.pdf-7-Unnamed_1

Genes (10): MAFA GLIS3 MLXIPL BACH2 NR1D1 NKX6-1 MLX NFE2L1 GLIS2 TFEB
Column: 41556_2023_Article_1150.pdf-8-Unnamed_1

Genes (10): IRF6 SRF PBX3 ATF7 CREM CREB1 ATF3 VDR MAF FEV
Column: 41556_2023_Article_1150.pdf-8-Unnamed_4

Genes (10): EGR3 ZNF24 NFYB ATF4 SOX9 PDX1 SMAD3 HNF1A INSM1 RORB
Column: 41556_2023_Article_1150.pdf-8-Unnamed_7

Genes (10): GATA6 ELF2 PBX1 MEF2A MEIS1 RELB EGR3 CUX1 EBF1 RREB1
Column: 41556_2023_Article_1150.pdf-8-δ_cell

Genes (15): ARX SLC18A1 DDC ERO1B DLK1 LEPR CARTPT GCG LOXL4 PPY LMX1A RBP4 TPH1 SIX3 HHEX
Column: 41556_2023_Article_1150.pdf-11-INS

Genes (14): MAFA PAX6 GLIS3 RFX1 TFEB MAFG MLX BACH2 GLIS2 NKX6-1 EBF1 NFE2L1 MLXIPL NR1D1
Column: 41556_2023_Article_1150.pdf-14-Unnamed_1

Genes (10): GLIS3 HNF4A GATA6 LMX1A HNF1B NKX6-1 HNF4G LMX1B PAX4 MNX1
Column: 41556_2023_Article_1150.pdf-14-Unnamed_3

Genes (11): NFIX NR1D1 GLIS3 NFIC MAFA JUND TEF MLX JUNB DBP NFIA
Column: 41556_2023_Article_1150.pdf-15-txp-β_SC-β

Genes (10): EBF1 GLIS2 LHX1 PLAGL2 PAX4 PAX6 BACH2 NKX6-1 NFE2L1 ISX
Column: 41556_2023_Article_1150.pdf-15-txp-β_1

Genes (8): PAX6 UCN3 FEV TPH1 IAPP NKX6-1 INS LMX1A
Column: 41556_2023_Article_1150.pdf-15-Unnamed_2

Genes (7): NFE2L1 BACH2 PAX4 GLIS2 TFEB MLXIPL PLAGL2
Column: 41556_2023_Article_1150.pdf-16-Unnamed_3

Genes (60): SRF KRT4 REL IAPP INS ALB EGR1 RBP4 DLK1 BACH2 MAFA PPY CREB1 FEV SLC18A1 FOS FOSL2 NEUROG3 TP63 MUC1 JUN SERTM1 UCN3 KLF5 FABP1 IRX2 CTSE ETV1 PRSS1 PBX3 NPTX2 HHEX PRSS2 TPH1 LYZ CDX2 GCG SST VSIG2 PTF1A MAF SIX3 LOXL4 VDR CARTPT LMX1A JUNB KRT13 AFP IRF6 DDC LEPR ATF3 SOX9 SOX17 MEF2C ATF7 ERO1B CREM ARX
Column: 41556_2023_1150_MOESM15_ESM.xlsx-Sheet1-Unnamed_1

Genes (24): SIX3 SLC18A1 IAPP UCN3 ARX PPY LOXL4 LEPR HHEX IRX2 MAFA GCG LMX1A ERO1B RBP4 SST NPTX2 CARTPT TPH1 SERTM1 DDC INS DLK1 ETV1
Column: 41556_2023_1150_MOESM15_ESM.xlsx-Sheet1-Unnamed_11

Genes (60): NPTX2 ISX MAFA INS NKX6-1 SST KLF5 ALB GCG IAPP GLIS3 ETV1 GLIS2 NFE2L1 HHEX SIX3 RBP4 LYZ PPY NEUROG3 TFEB PLAGL2 PRSS1 PTF1A SOX9 RFX1 ARX PAX6 MUC1 SLC18A1 SOX17 IRX2 MLXIPL VSIG2 SERTM1 CDX2 KRT4 DDC CTSE MAFG LHX1 PRSS2 TPH1 AFP PAX4 KRT13 PDX1 TP63 CARTPT FABP1 EBF1 BACH2 NR1D1 UCN3 DLK1 LOXL4 ERO1B LEPR MLX LMX1A
Column: 41556_2023_1150_MOESM8_ESM.xlsx-Sheet1-Unnamed_1

Genes (37): MEF2A PNLIP IRX2 LOXL4 ERO1B RELB INS LYZ ELF2 ITGAM RREB1 CELA3A EGR3 ETV1 EBF1 SERTM1 GCG KDR LEPR MEIS1 PPY SST CUX1 PBX1 HHEX DLK1 GATA6 SPP1 PRSS1 NECTIN4 PDGFRB KRT19 CD74 CLDN5 MYL9 GEM PECAM1
Column: 41556_2023_1150_MOESM7_ESM.xlsx-Sheet1-Unnamed_1

Genes (11): NFYB DLL1 SOX9 RORB EGR3 SMAD3 ZNF24 ATF4 HNF1A INSM1 PDX1
Column: 41556_2023_1150_MOESM7_ESM.xlsx-Sheet1-Unnamed_19

Genes (37): PBX3 FOSL2 NEUROG3 INS GCG IRF6 PAX6 FEV DLK1 CDX2 REL CREB1 VDR CHGB BACH2 SST LMX1A CREM MEF2C SRF NKX6-1 JUN JUNB ATF3 ISL1 SLC18A1 CHGA TPH1 UCN3 MAFA SOX2 SOX9 IAPP FOS ATF7 MAF EGR1
Column: 41556_2023_1150_MOESM18_ESM.xlsx-Sheet1-Unnamed_1

Genes (21): HNF1A ZNF24 MEF2D EGR3 FOXA2 FOXA1 SMAD3 VEZF1 EGR1 RORB SOX9 FOXN3 PDX1 DLL1 NFYB MEF2A ATF4 IRF2 INSM1 FOXP1 SOX13
Column: 41556_2023_1150_MOESM18_ESM.xlsx-Sheet1-Unnamed_5

Genes (27): PLAGL1 DBP TEF NKX6-1 PAX4 ISX GLIS3 NFIX MAFG GLIS2 MAFA NR1D1 JUNB NFIC MLXIPL NFIA LHX1 NFE2L1 BHLHE41 JUND BACH2 PAX6 RFX1 EBF1 TFEB MLX PDX1
Column: 41556_2023_1150_MOESM18_ESM.xlsx-Sheet1-Unnamed_11

Genes (28): KRT7 SPP1 IRX2 EDA2R PCNA PDX1 SLC18A1 NKX2-2 LOXL4 DDC DLK1 NEUROD1 SST GCG KRT19 HHEX TPH1 LEPR NKX6-1 SPARC ERO1B PTCHD4 MKI67 MCM2 COL3A1 INS CHGA VIM
Column: 41556_2023_1150_MOESM11_ESM.xlsx-Sheet1-Unnamed_1

Genes (8): TPH1 LMX1A ISL1 SLC18A1 FEV DDC IAPP INS
Column: 41556_2023_1150_MOESM6_ESM.xlsx-Figure_2-Unnamed_1

Genes (570): NFYA ZNF740 FOXA3 OLIG2 XBP1 FOXH1 E2F7 FOXO4 HIC2 DDC GLI2 PAX9 MYBL2 ONECUT3 HOXA5 SP8 TBX18 IKZF1 PAX1 SP3 KLF9 MZF1 ZNF682 NKX6-3 HHEX SOX4 SST PLAG1 ZBTB6 DUX4 HOXB6 TBX21 NFATC3 ZBTB14 GSC2 NR3C1 ONECUT2 TBX20 PBX3 KLF10 SOX18 NRL SREBF1 STAT1 TFE3 SPIB NEUROD1 HOXD9 FEV HOXC8 USF2 FOXC2 TBR1 GSX2 HOXB3 RARA DMRTA2 G6PC2 HOXA7 BARHL1 FOXB1 USF1 EGR1 BATF3 HOXB5 NR1D2 NKX2-3 HOXC4 MEF2C HOXB13 TEAD2 CDX1 TBXT SOX12 TFAP2B HES7 ZNF528 THRB NR1I2 LHX6 NR2F2 CUX1 ZNF274 FOXA1 E2F2 HNF1B HOXD11 HOXB7 ELK3 SOX21 HOXC13 E2F1 SOX9 ETV1 EGR2 REST GATA2 GBX1 RHOXF1 IRF9 NFKB2 MEF2D IRF4 UNCX HINFP ZIC1 ETV6 BHLHE41 NR3C2 ISX PITX2 ZNF75D CEBPA GLIS3 HOXB9 HIF1A POU6F2 BHLHE40 DLX5 MSANTD3 MYF5 ZEB1 ZBTB32 DUXA PRDM4 SP4 KLF3 IRF5 VEZF1 ZNF135 TBX15 IAPP FIGLA MITF ZBED1 TGIF2LY POU3F2 RXRB FERD3L ZIC5 EVX2 ETV2 ESRRA CREB1 HOXD4 SLC18A1 ATF3 KLF14 HMBOX1 TCF7 NFYB IRF3 NFYC GMEB2 ZSCAN29 HES1 HOXC9 MSX1 GLIS1 ALX3 EBF1 FOXN3 FOXE1 SIX2 ERF GFI1 TP63 SOX10 ZNF354C LHX9 FOXP2 PPARD TPH1 IRX2 ZNF382 THAP1 SNAI3 CDX4 NFIX MYB EGR4 FOXF2 TFEB ETV4 SOHLH2 SOX8 MAZ TWIST1 RBPJ OLIG3 ZFP42 MGA CEBPE GRHL1 FOXK1 PAX7 NPTX2 ASCL1 DMRTC2 MAF INS POU6F1 PITX3 IRF7 MYBL1 POU3F1 SPDEF HSF4 ZNF148 MAFG ZNF684 SOX13 TBX5 NR4A1 ZKSCAN1 INSM1 CREB3L4 TCFL5 NRF1 IRF1 GBX2 CDX2 HOXD12 RELB TEF NHLH1 ZFP57 NFE2L1 EMX2 HOXD3 BCL6 SMAD5 SHOX RFX3 PAX3 PDX1 BARHL2 MSC GCM2 TEAD3 SOX14 VAX2 GCM1 ESR2 SMAD3 NKX2-5 ELK1 FOXA2 SPIC OSR1 ERG FOSL1 PKNOX2 CLOCK CENPB RUNX3 IRF2 DRGX SPI1 MEIS3 ZNF460 TEAD1 KLF2 LBX1 DLX6 SCRT1 NFATC2 FOXI1 JDP2 FOXD2 KLF17 BACH1 MTF1 MNT VSX1 ATF2 E2F4 SRY FOXO3 MAFA SRF NFIC ONECUT1 VSX2 CUX2 ARX DPRX POU2F3 KLF5 KLF16 RORA ZIC3 JUN TGIF2 TBX1 FOXP3 RFX7 TCF4 EN2 ZNF263 TP73 ZNF16 DBP ETS1 ELF1 POU2F2 PBX2 ELF3 PRRX1 GABPA FOXK2 POU2F1 IRF8 GATA5 TFDP1 SNAI2 HNF4A MAFF VDR HOXA10 ATF7 PHOX2B TFCP2 SP2 MAFK MYF6 JUNB RELA STAT3 HOXA13 KLF6 ZNF341 GLI3 VENTX ISL2 MYC HOXD10 CTCF SOX15 LEF1 ERO1B TFAP2A LHX5 FOXP1 MNX1 ZNF140 EMX1 PAX6 ZNF24 ZBTB18 MEIS2 HOXB8 HNF1A ETS2 ESX1 PAX5 POU4F2 TBX4 ETV5 RFX4 CEBPD NOTO KLF4 NFIL3 MYCN ELF2 POU3F3 TCF3 RFX2 CREB3 PBX1 RXRG TCF7L1 TFAP4 RAX2 ZBTB12 NR2C1 HSF2 CREM THAP11 SP9 REL ZNF282 BCL6B MEIS1 TCF7L2 RORB NKX2-2 PHOX2A GLIS2 OVOL1 RUNX2 MEF2A POU1F1 HOXA6 YY1 ZNF449 PRDM1 MLX MXI1 LEPR BARX1 FLI1 MAX ZBTB26 ZNF652 GSX1 ZBTB7B ATF6 NR6A1 MIXL1 FOXC1 HES2 NR1H4 MSGN1 ESR1 RORC TBX3 BSX PRRX2 PKNOX1 RBP4 SCRT2 LHX1 TFAP2C HOXC11 NR1D1 ZNF136 PITX1 LMX1B EHF RAX GATA6 ZKSCAN5 HOXB4 POU3F4 SOX2 HSF1 PAX4 NKX2-8 POU5F1B ZNF143 TBX2 NFKB1 ZNF410 OLIG1 GSC NR2C2 HEY2 EBF3 BATF HOXC12 E2F6 TGIF2LX PROP1 NHLH2 KLF15 HOXA1 NFATC4 NR5A1 SIX1 CTCFL GATA3 MYOD1 MYOG HOXB2 HOXD8 PROX1 FOXD1 E2F8 HEY1 EGR3 HES5 NFE2 TBX19 HLF ESRRB GRHL2 ZBTB7C JUND EN1 ZNF317 NEUROG1 POU5F1 EVX1 FOS ZBTB7A HOXD13 HNF4G TBX6 HOXA9 ATOH7 ELF5 NFIA HOXC10 OVOL2 NEUROG2 KLF11 POU4F3 TFEC ZIC4 OTX1 SP1 MSX2 TFAP2E NFIB NR1I3 CEBPB FOXO6 ATF4 PPARG NR4A2 ZNF384 CREB3L1 KLF13 NEUROD2 E2F3 POU4F1 FOXL1 FOSL2 HES6 UCN3 PLAGL2 NKX6-1 ZSCAN4 TEAD4 ELK4 HESX1 LMX1A DMRT3 BACH2 NR2F1 TP53 ARGFX BHLHE23 SREBF2 CEBPG LBX2 RFX5 OSR2 OTX2 EOMES FOXG1 RFX1 LHX2 RREB1 SNAI1 HAND2 TLX2 ZBTB33 MEOX2 NKX6-2 GATA1 IRF6 GCG HOXA2 YY2 MEF2B VAX1 BARX2 ARNT2 MEOX1 LOXL4 ETV3 MLXIPL TGIF1 ELF4 HOXA4 BHLHE22 GATA4
Column: 41556_2023_1150_MOESM19_ESM.xlsx-Sheet1-Unnamed_1

Genes (20): UCN3 HHEX ARX SLC18A1 GCG INS LEPR SST TPH1 RBP4 G6PC2 LMX1A LOXL4 MAFA ERO1B NPTX2 IAPP IRX2 DDC PAX6
Column: 41556_2023_1150_MOESM19_ESM.xlsx-Sheet1-Unnamed_15

Genes (31): ESRRA MAFA SST GCG INS PAX4 IRX2 CELA3A DDC SLC18A1 ERO1B PAX6 ZBTB26 VIM MAFG PLAGL2 RFX1 KRT19 HHEX PDX1 TPH1 EBF1 LOXL4 PNLIP SPARC LEPR ATF4 COL3A1 PRSS1 NECTIN4 SPP1
Column: 41556_2023_1150_MOESM17_ESM.xlsx-Sheet1-Unnamed_1

Genes (11): NFYB DLL1 KLF5 ZKSCAN5 KLF9 RREB1 SIX2 SP3 OTX2 TFCP2 KLF4
Column: 41556_2023_1150_MOESM17_ESM.xlsx-Sheet1-Unnamed_13

Genes (11): MNX1 FOSL2 FOXA1 LMX1A LMX1B ELF4 QPCT IRF6 ERF ATF3 FEV
Column: 41556_2023_1150_MOESM17_ESM.xlsx-Sheet1-Unnamed_19

Genes (37): GCG HHEX KRT19 SPARC NKX6-1 CHGA NEUROG3 VIM SST SERPINA1 PDX1 NPTX2 SLC18A1 FABP1 DDC FEV CRH DLK1 NFIA ISL1 CTCF LMX1A ERO1B COL3A1 PLCE1 TPH1 INS PRSS2 NEUROD1 IRX2 LOXL4 AFP ALB PRSS1 LEPR KRT7 IAPP
Column: 41556_2023_1150_MOESM13_ESM.xlsx-Extended_Fig_3-Unnamed_1

Genes (38): MKI67 HNF1B KRT19 SPARC LEPR HNF4A ERO1B DLK1 INS GCG IRX2 HNF4G NEUROD1 PDX1 HHEX DDC MCM2 SST SLC18A1 GATA6 PTCHD4 NKX6-1 COL3A1 GLIS3 SPP1 PCNA LOXL4 MNX1 TPH1 LMX1A NKX2-2 EDA2R LMX1B KRT7 VIM CHGA QPCT PAX4
Column: 41556_2023_1150_MOESM5_ESM.xlsx-Sheet1-Unnamed_1

Genes (11): SOX13 FOXN3 MEF2D IRF2 MEF2A FOXA1 FOXA2 EGR1 DLL1 VEZF1 FOXP1
Column: 41556_2023_1150_MOESM5_ESM.xlsx-Sheet1-Unnamed_19

Genes (45): GLIS3 FEV BACH2 PAX4 PDX1 IAPP MLX DLK1 NKX6-1 TFEB CDX2 NR1D1 AFP EBF1 GLIS2 BHLHE41 CHGA ISL1 NFIC LMX1A LHX1 RFX1 TEF JUND NFIX PLAGL2 MLXIPL NFE2L1 MAFA SLC18A1 UCN3 JUNB INS DBP SOX9 NFIA PAX6 PRSS1 KRT19 MAFG NEUROG3 TPH1 ISX FABP1 ALB
Column: 41556_2023_1150_MOESM9_ESM.xlsx-Sheet1-Unnamed_1

Genes (27): KRT19 CD74 PRSS1 ITGAM MYL9 PECAM1 CLDN5 LEPR ETV1 INS KDR PPY GCG SPP1 PNLIP GEM SST PDGFRB NECTIN4 LOXL4 LYZ ERO1B CELA3A DLK1 HHEX SERTM1 IRX2
Column: 41556_2023_1150_MOESM14_ESM.xlsx-Sheet1-Unnamed_1

Paper: PMC10264244
